Paper: PMC6682643
Gene lists read by software from the paper's tables and supplementary files (Rummagene). Names were converted to human gene symbols, whatever the organism studied; row order is not kept.

Column: fcell-07-00130.nxml--HGNC_name
Caption: in the Yif1p subfamily are represented by YIF1A, YIPF3, and YIPF1 (Figure 3 and **Table 3**)  Summary of nomenclature of YIPF membersYip1A, FinGER5, SMAP-5Yip1B, FinGER9FinGER4FinGER6FinGER7, Yif1FinGER8FinGER3, KLIP1FinGER1FinGER2
Genes (9): YIF1A YIF1B YIPF1 YIPF2 YIPF3 YIPF4 YIPF5 YIPF6 YIPF7

Column: fcell-07-00130.nxml--Synonyms
Genes (5): YIF1B YIPF1 YIPF2 YIPF4 YIPF6
